Paper: PMC11237048 (part 2 of 2)
Gene lists read by software from the paper's tables and supplementary files (Rummagene). Names were converted to human gene symbols, whatever the organism studied; row order is not kept.

Column: 41598_2024_64364_MOESM1_ESM.pdf-50-ENSG00000197632; 41598_2024_64364_MOESM1_ESM.pdf-50-SERPINB2
Genes (65): ACKR3 ACTB ALDH1B1 ANKH AQP1 ATP10A C1QTNF1 CAVIN1 CCN2 CLU COL12A1 COL4A1 COL4A2 CSPG4 CXCL6 DDAH1 EXTL1 EZR FSTL3 GALNT10 GDF6 GSN HAPLN1 HSPB7 IFITM3 IGFBP5 IRAK3 ITGA4 JUN LACC1 LBH LMOD1 LOXL4 LPXN LRRC15 MFAP5 MMP11 MXRA8 MYH9 MYL9 MYO1C NAV3 NEK7 NFKBIA NNMT OXTR PTGES S1PR3 SCD SEMA7A SFRP2 SLC43A3 SLC7A5 SLIT3 SORT1 SPON2 STMN2 TBX3 TENM2 TGM2 TMEM132A TNFAIP6 TP53I3 VCAN VCL

Column: 41598_2024_64364_MOESM1_ESM.pdf-51-ENSG00000156011; 41598_2024_64364_MOESM1_ESM.pdf-51-PSD3
Genes (65): ABLIM3 ACTN1 AMPD3 ANXA2 ARHGAP23 CA12 CD44 CD82 CDKN2B CH25H CITED2 CNN1 CNN2 COL16A1 COL3A1 CXCL5 EFNB2 EGFR FAM3C FGF2 FGFR1 FTH1 FZD8 GRAMD2B GREM2 IRAG1 IRAK1 ISLR JPH2 KIF26B LAMA4 LOXL2 LRRC32 MAMLD1 MFGE8 MICAL2 MXRA5 MYADM NAB1 NFASC NFKBIZ NHSL2 NUAK1 PCSK9 PDLIM5 PDZRN3 PGRMC1 PHLDA1 PLD1 PLEC POU2F2 PPME1 PRPS1 RALGPS2 ROBO1 SCARA3 SNAI2 SOX9 ST3GAL1 STEAP2 TAGLN TGFBI TNFAIP3 TNFRSF11B TWIST2

Column: 41598_2024_64364_MOESM1_ESM.pdf-52-ENSG00000157483; 41598_2024_64364_MOESM1_ESM.pdf-52-MYO1E
Genes (63): ADAMTSL1 ADCY9 ANGPT1 ANXA5 ARSB ATP8B2 BHLHE40 CAP1 CAPN2 CD55 CERCAM CFH CFL1 CNN3 COL27A1 CRABP2 CRLF1 CRYAB CSRP1 CYBRD1 CYTH3 DCHS1 DRAM1 EDIL3 EHBP1L1 FADS2 GAS7 HIF1A INF2 LPAR1 LRP1 LRRC8A LRRFIP1 LRRN3 MAN1A1 MSN MSRB3 MT1E NCAM1 PID1 PKD1 PLCD3 PTGS1 PTGS2 PTX3 PYGL RASSF2 SDC2 SEMA4D SERPINE2 SHROOM3 SLC22A4 SPARC STING1 SYNC TBC1D2 TBC1D9 TENM3 TENM4 TIMP3 WFDC1 WNT2 ZC3H12A

Column: 41598_2024_64364_MOESM1_ESM.pdf-53-ENSG00000137809; 41598_2024_64364_MOESM1_ESM.pdf-53-ITGA11
Genes (65): ABCA1 ABHD4 ACVR2A AFF1 AKR1C1 ANKRD10 ARHGAP1 ARHGEF17 ATP10D ATP8B1 CELSR1 CERKL CKS2 COL10A1 COL14A1 COL6A3 CORO2B COXFA4L3 CTSB CTSS CTSZ CYP7B1 DAG1 EDN1 ESYT1 FDPS FLG FLNC FLOT1 FNDC1 FNIP2 GAS6 GLIS2 GPC4 GRIA3 HAPLN3 HEG1 HMGA2 HSPA2 IFITM2 IL24 ITGA1 ITGA8 LDLR LMNA MVP MXRA7 MYL12A MYL6 OPCML P4HA2 PRRX1 RIPOR3 RNH1 SEMA5A SIRPA SPATA13 SPOCK1 SRPX2 SYTL2 TDO2 TP53I11 TPCN1 TRIB2 TUBB6

Column: 41598_2024_64364_MOESM1_ESM.pdf-54-ENSG00000249992; 41598_2024_64364_MOESM1_ESM.pdf-54-TMEM158
Genes (65): ACAT2 ALCAM ARHGAP31 B3GALT2 CD151 CD99 CEBPB CEMIP2 CHN1 CHST3 CLEC2A COL18A1 CREG1 CRIM1 CSRP2 CXCL12 CYB561A3 DAB2IP DCLK2 DCLK3 ECM1 EFEMP1 EFHD1 ENAH FEM1B FERMT2 FLNB GADD45B GDNF GFPT2 HDAC5 HIP1 ID2 IGFBP6 KIAA1549L KITLG LIF LIMA1 LRP10 MCC NEDD9 NFIX PCDH18 PERP PLP2 PLS3 PLXND1 PRAG1 RFLNB RHOBTB3 SAMTOR SAT1 SDC1 SERTAD4 SH3PXD2A SHC3 SLC39A8 SLFN5 STK38L SVIL TRAM2 TSPAN11 UNC5B WDR1 WNT5B

Column: 41598_2024_64364_MOESM1_ESM.pdf-55-ENSG00000108821; 41598_2024_64364_MOESM1_ESM.pdf-55-COL1A1
Genes (64): ACSL4 ACTC1 ADAM33 ADRA2A AHNAK AKAP12 ANGPTL4 ANKRD1 ARID5B ARL4C ARNT2 ATF3 BDKRB2 BOK CDC42EP3 CDH11 COBLL1 COL11A1 COLGALT1 CPED1 CST3 CYB5R3 DMPK ENPP1 EPHB3 EVA1A FABP3 FBLN1 FHL2 FLRT2 FZD1 GUK1 GXYLT2 HMGA1 HMGCS1 IRS1 LIMS2 LRIG1 LUM MARVELD1 MN1 MOXD1 NECTIN3 NPAS2 PAPPA PAWR PDE4DIP PHACTR3 PICALM PLXDC2 PPP1R13L PREX1 PRUNE2 RCAN2 SCARF2 SGK1 SLC36A1 SLC38A12 SLC4A3 SMPD1 STEAP1 TUBB2A WWTR1 ZYX

Column: 41598_2024_64364_MOESM1_ESM.pdf-56-ENSG00000005884; 41598_2024_64364_MOESM1_ESM.pdf-56-ITGA3
Genes (61): ADD3 ARHGDIA ATP9A BCAT1 C1R CADM1 CENPF CIT DHCR7 DIRAS1 DKK2 DYNC2H1 EHD4 ELK3 ENOSF1 FRY IVNS1ABP JUP KANK1 KCTD10 LAMB2 MAP3K5 MBP MCM4 MINDY2 MT2A MVD MYL12B NEDD4L NEXN NUPR1 OBSL1 OSBPL5 P3H2 PDLIM7 PGF PI16 PLIN2 PODN PRDM1 PTGFR PTMS RABGAP1 ROR1 S100A16 SLC11A2 SLC16A6 SLC39A10 SPHK1 SREBF1 SVEP1 TCIM TGFB1I1 TMEM47 TNFRSF12A TNIP1 TOP2A TRAF5 TRAK1 UACA VASP

Column: 41598_2024_64364_MOESM1_ESM.pdf-57-ENSG00000171617; 41598_2024_64364_MOESM1_ESM.pdf-57-ENC1
Genes (65): ACADVL ALDH1A3 ANKRD44 ARSI ARVCF ATP13A3 C1orf115 CACHD1 COL15A1 COL5A3 CRIP2 DBN1 DLL1 DNM1 DOP1B EPSTI1 FRAS1 FSCN1 GDPD5 GK GLS GNB4 GPR68 H2AZ1 IFNGR1 IGDCC4 ITGA6 ITGB2 ITGB3 KCTD20 LAMB3 MACROH2A2 MAFF MAGI1 MAN1B1 MCUB MMP8 MTSS2 NAV2 NINJ1 NPC2 NPDC1 NQO1 PCYT2 PIEZO2 PLIN3 PODNL1 RBM3 SAMD4B SHISAL1 SHROOM2 SLC2A1 SLC44A2 SOX4 SPTLC2 SRF SYNGR2 TFPI2 TNFRSF10D TPST2 TRAF3IP2 TSPAN2 UBP1 UCP2 WSB2

Column: 41598_2024_64364_MOESM1_ESM.pdf-58-ENSG00000164741
Genes (65): AKAP6 ARHGAP42 ATP13A2 ATP2B4 BMPER BPGM CAP2 CBLB CLDN1 CLIC3 CPM CSTB CXCL2 DIO2 DIXDC1 F3 FASN FCMR FGF14 FOXD1 FZD7 GABRE GALNT1 GPAM HK1 INSYN2B KIAA0930 KREMEN1 LRP4 LRP5 LTBP3 MARCHF4 MINAR1 MKLN1 MOB3A NCOA7 OSBPL10 PDXK PHLDB1 PIK3CD PKN1 PLEKHA7 PMP22 RAB32 RGCC RGS3 RSU1 SFRP1 SLC27A1 SLC38A1 SNED1 SP6 SPAG9 SPATS2L SULF2 SZRD1 TGFBR3 TNFAIP2 TNFRSF1B TRAF3 TSC22D1 TSPO UNC13B VEGFB VGLL3

Column: 41598_2024_64364_MOESM1_ESM.pdf-58-DLC1
Genes (64): AKAP6 ARHGAP42 ATP13A2 ATP2B4 BMPER BPGM CAP2 CBLB CLDN1 CLIC3 CPM CSTB CXCL2 DIO2 DIXDC1 F3 FASN FCMR FGF14 FOXD1 FZD7 GABRE GALNT1 GPAM HK1 INSYN2B KIAA0930 KREMEN1 LRP4 LRP5 LTBP3 MINAR1 MKLN1 MOB3A NCOA7 OSBPL10 PDXK PHLDB1 PIK3CD PKN1 PLEKHA7 PMP22 RAB32 RGCC RGS3 RSU1 SFRP1 SLC27A1 SLC38A1 SNED1 SP6 SPAG9 SPATS2L SULF2 SZRD1 TGFBR3 TNFAIP2 TNFRSF1B TRAF3 TSC22D1 TSPO UNC13B VEGFB VGLL3

Column: 41598_2024_64364_MOESM1_ESM.pdf-59-ENSG00000176225; 41598_2024_64364_MOESM1_ESM.pdf-59-RTTN
Genes (60): ABCA3 ABCC1 ABLIM1 ADAMTSL4 ADARB1 ADGRG6 AKAP19 AMZ1 ARPC4 ATP1B1 BEX1 BMP2 BST1 C11orf24 C11orf96 CAPG CAV2 CHPF CXXC5 CYSTM1 DDIT4 DVL3 FBXL22 FHL3 FOSB FOSL1 FUT8 GLUL HK2 HMOX1 ID3 IGFBP7 LATS2 LRFN4 MEF2C MICAL1 MSMO1 NFKB1 PACS1 PALM PLEKHA5 PTPN11 RGL1 RHOBTB1 RHOU S100A10 SFXN3 SH3D19 SLC20A2 SLC5A3 SNX18 SOCS3 SYNPO TES TRPV2 TUT7 UCN2 VGLL4 VSTM4 ZNF703

Column: 41598_2024_64364_MOESM1_ESM.pdf-60-ENSG00000189223; 41598_2024_64364_MOESM1_ESM.pdf-60-PAX8-AS1
Genes (63): ABCA2 ACAN ADGRA3 ADGRE5 ANXA11 ATP2B1 ATP6V0A1 BAG3 CAB39 CAPN1 CAVIN4 CDH13 CDK6 CEP350 CFLAR CHRM2 CHST15 CLTB COMT CSDC2 DHCR24 EEPD1 EHF FAS FILIP1L GIPC1 GRK5 IL4I1 ITPK1 LRRC17 MDFIC MEF2A MICAL3 MKI67 NALCN NPR3 NRBP2 NT5DC3 PDE1C PFKFB4 PITX2 PPP1R14B PTGIS PTPRN QPCT RAB13 RAPGEF2 RCAN1 RHOD RNF144B SAMD11 SERPINB7 SLC1A3 SLC25A23 SMIM3 SRPX SSC5D TCEAL4 TGIF1 TP53INP2 TPST1 TXNIP UTRN

Column: 41598_2024_64364_MOESM1_ESM.pdf-61-ENSG00000189410; 41598_2024_64364_MOESM1_ESM.pdf-61-SH2D5
Genes (61): ACO1 ACOT1 CAT CDC42EP1 CKB CNPPD1 COLEC12 COPZ2 CXCL3 DUSP10 EGR1 EMB FAAP100 FGF7 FLOT2 FYCO1 GLMP GPR153 GRIA1 HDGFL3 HSD17B6 IDI1 IL11 IRF1 IRX3 KCNK2 KCNK6 KLF13 LRIG3 MAN2B2 ME3 MFSD12 MYOCD NCEH1 NF1 PC PDK4 PGAP6 PHGDH PIM1 PLAC9 PNRC1 PPDPF PPIF PPP1R3B PRICKLE2 PTPRB RETSAT RGS11 SEMA3A SLC6A9 SLC7A11 SLIT2 SNTA1 TNFSF4 TOMM34 TPBG TRPS1 UGCG ZBTB47 ZC3H12C

Column: 41598_2024_64364_MOESM1_ESM.pdf-62-ENSG00000101236; 41598_2024_64364_MOESM1_ESM.pdf-62-RNF24
Genes (62): ADGRB2 ASPN CCDC85A CDC42EP4 CEP170B CILP2 COL24A1 CPEB2 DAPK3 DENND2A DEPTOR DIAPH1 DLG5 DYSF EHD1 ERBB2 F2R G0S2 GPAA1 HACD2 HAGH HGF HLA-C HTRA3 KCNJ15 KLF11 KLF5 KLHL5 LIMCH1 LRRC2 LRRC3 MAP1LC3A MAP3K6 MAP3K7CL MDM2 MEGF9 MFHAS1 MGAT5 NAGA NATD1 NPC1 NSMF OSR1 PGM2L1 PHKA1 PLA2G15 PLCB3 PLXNC1 PPP1R3C RASD1 RFTN1 RNPEPL1 SCARB1 SH3BP5 SLC49A3 SOD3 ST6GALNAC5 TMEM200A TNK2 TSHZ1 UBAC2 UBASH3B

Column: 41598_2024_64364_MOESM1_ESM.pdf-63-ENSG00000170345; 41598_2024_64364_MOESM1_ESM.pdf-63-FOS
Genes (64): ACOT7 ADCY7 AMDHD2 AP1S2 ASPM ATP2A3 B3GAT3 C1QTNF3 CAVIN2 CHD6 ECT2 EML1 ETV4 FRMD8 FYN GALNT16 GCNT1 GDF15 GLIPR1 GPC6 HSD17B14 IRAK2 MAN1C1 MASP1 MCAM MEIS3 MSRB1 MUC1 NASP NCR3LG1 PARD3B PHACTR2 PLAU PLCL2 PLEKHH3 PPL PRSS12 PRXL2C RASEF RDH10 RRM2 RTL5 RTN4RL2 RUBCN RUNX2 SELENOW SETBP1 SH3KBP1 SH3RF1 SLC48A1 SLC7A7 SPINT2 SPRYD3 STAT4 SULF1 TIA1 TMEM204 TMTC1 TRPA1 TSC22D3 TSHZ2 TTC8 TWIST1 ZNF697

Column: 41598_2024_64364_MOESM1_ESM.pdf-64-ENSG00000064393; 41598_2024_64364_MOESM1_ESM.pdf-64-HIPK2
Genes (62): AACS ABCA5 ACOT2 AQP9 ATF5 ATP13A1 B3GALNT1 BTG1 C8orf33 CCBE1 CDKL1 CDKN2A CMTM3 CPE DAPK1 DDRGK1 DUSP22 DZIP1 ENDOD1 EPB41L3 FNBP1 FTSJ1 FXYD5 GBP5 GPD2 GPR37 GYS1 HABP4 IDS IGF2BP2 INHBB IQGAP3 ITGA2 KCND3 LARGE1 LPIN1 LRRN4CL MAMDC2 MAN2A2 MEF2D MEX3B MR1 MT1M NBPF19 NPTX2 NR4A1 RAMP1 RHOC SEMA3D SIGMAR1 SLC29A1 SUB1 TACSTD2 TAMALIN TANK TBCD TFAP2C TMEM45A TNXB UST WNT16 WWC1

Column: 41598_2024_64364_MOESM1_ESM.pdf-65-ENSG00000067836
Genes (63): ACKR4 ADGRL4 ANKRD9 ANLN AP5Z1 APOL2 BIN1 BTG3 CAVIN3 CHI3L1 CMKLR2 CORIN CTSC DAXX DIRAS3 DUSP1 DUSP23 EDNRA GABBR2 GFRA1 H1-2 HACD1 HHIPL1 HSD11B1 HSD17B12 IL19 INMT IQCJ-SCHIP1 IRX5 MATN3 MET MOSPD2 MPST MRTFA MVK MYORG NBN NFATC2 NUMBL OPLAH PLK3 PPTC7 PVR RAB15 SACK1G SALL1 SEPTIN6 SFRP4 SGMS2 SLC16A7 SLC25A4 SLC8A1 SMCO4 SORBS3 SPON1 SSTR1 STC1 STYK1 TMEM8B TNFAIP8 TNFRSF19 TOB1 TUFT1

Column: 41598_2024_64364_MOESM1_ESM.pdf-65-ROGDI
Genes (62): ACKR4 ADGRL4 ANKRD9 ANLN AP5Z1 APOL2 BIN1 BTG3 CAVIN3 CHI3L1 CMKLR2 CORIN CTSC DAXX DIRAS3 DUSP1 DUSP23 EDNRA GABBR2 GFRA1 H1-2 HACD1 HHIPL1 HSD11B1 HSD17B12 IL19 INMT IQCJ-SCHIP1 IRX5 MATN3 MET MOSPD2 MPST MRTFA MVK MYORG NBN NFATC2 NUMBL OPLAH PLK3 PPTC7 PVR RAB15 SACK1G SALL1 SFRP4 SGMS2 SLC16A7 SLC25A4 SLC8A1 SMCO4 SORBS3 SPON1 SSTR1 STC1 STYK1 TMEM8B TNFAIP8 TNFRSF19 TOB1 TUFT1

Column: 41598_2024_64364_MOESM1_ESM.pdf-66-ENSG00000135324
Genes (62): ACVRL1 ADAMTS6 ADAMTS7 ADPRH BAALC C2CD3 CD9 CELF2 CMKLR1 COX7A1 DDAH2 DMAC2L DOCK2 EBF4 EPDR1 EZH2 FJX1 FN3K FNDC4 GPSM2 H2AC6 HSPA1A HSPB3 HSPB8 HUNK IFI27 ITGB8 KANK4 KCNK15 KCNQ5 LSAMP MAFB MARCHF2 MEDAG MMD NOG NR2F1 PLN PLPP1 PNPLA3 PPP2R3A PPP4R4 PSG1 RAB3IL1 RASL11B RASSF7 RCAN3 SIL1 SLC35E2B SLC66A3 SOX12 SSPN TANGO6 TMEM11 TMEM38B TRIM14 TRIM16 TRPM4 TSPAN10 TTC39C WTIP ZNF521

Column: 41598_2024_64364_MOESM1_ESM.pdf-66-MRAP2
Genes (61): ACVRL1 ADAMTS6 ADAMTS7 ADPRH BAALC C2CD3 CD9 CELF2 CMKLR1 COX7A1 DDAH2 DMAC2L DOCK2 EBF4 EPDR1 EZH2 FJX1 FN3K FNDC4 GPSM2 H2AC6 HSPA1A HSPB3 HSPB8 HUNK IFI27 ITGB8 KANK4 KCNK15 KCNQ5 LSAMP MAFB MEDAG MMD NOG NR2F1 PLN PLPP1 PNPLA3 PPP2R3A PPP4R4 PSG1 RAB3IL1 RASL11B RASSF7 RCAN3 SIL1 SLC35E2B SLC66A3 SOX12 SSPN TANGO6 TMEM11 TMEM38B TRIM14 TRIM16 TRPM4 TSPAN10 TTC39C WTIP ZNF521

Column: 41598_2024_64364_MOESM1_ESM.pdf-67-ENSG00000153179; 41598_2024_64364_MOESM1_ESM.pdf-67-RASSF3
Genes (60): AK4 ARHGAP28 ARSG BTBD19 CCDC149 CCN5 CCNB1 CCNDBP1 CDK2AP2 CFAP69 DAZL DENND3 DUSP14 ERN1 FOXP4 GCLM GLCE IL1B KCNE4 LHX9 LRRC8C MARCKSL1 MEGF10 MMAB MOV10 MT1X MXI1 NR4A3 NRCAM ODC1 P4HA3 PCDH10 PDCD1LG2 PEAR1 PITPNM2 PMVK PODXL PPIC PRKG2 PRR15 PTGER3 PTGFRN RFX8 RIPK2 RRM2B SC5D SERINC5 SLC26A6 SLC46A3 SLC75A1 SMIM43 SMOX SUSD1 SV2A TECPR1 TPX2 TTC39B VAMP4 VAMP5 WASF3

Column: 41598_2024_64364_MOESM1_ESM.pdf-68-ENSG00000147471; 41598_2024_64364_MOESM1_ESM.pdf-68-PLPBP
Genes (61): ACOX3 ADPRS ALDH4A1 AVEN BDKRB1 BDNF BMPR1B CACNA2D3 CAMK4 CCDC8 CHRD DLG4 ELAPOR2 FGD6 FGF1 FKBP5 FMN1 GARRE1 IFI35 IFIT1 IFITM1 IL13RA2 ITPA JADE1 JADE2 KRT19 LDHD MBOAT1 MCM7 MCOLN1 MDGA1 ME1 MOAP1 MPP4 MYBL1 NCAM2 NHERF1 NINJ2 OSGIN2 PDE4B PHACTR1 PIK3IP1 PLCD1 PLSCR4 PNKD PNMA8A POPDC3 PROCR RIPOR2 SEMA4F SLC7A6 SMC2 TCEAL7 TFPI THBS3 TM7SF3 TMEM150A TMEM160 TRO VWA8 ZBTB44

Column: 41598_2024_64364_MOESM1_ESM.pdf-69-ENSG00000166949; 41598_2024_64364_MOESM1_ESM.pdf-69-SMAD3
Genes (62): ABAT ADAM15 ARL4A BCAT2 BLVRA CCL11 CDC20 CKAP2L CNNM1 CRYBG1 CSF3 CYB5R1 DEPDC1 DHRS7B DMD DOCK9 DYRK3 EBP EMILIN2 FMN2 FOXQ1 GNAI1 GNAO1 GPR17 H2BC21 HBEGF HSPB6 ID1 IFI44 IPMK IRF6 JAM2 MOV10L1 NDRG4 PDGFRL PDLIM2 PELI2 PHLDA2 PIM3 PKDCC PLEKHH2 PPM1H PPP1R14A PRLR PSME2 PTPRE PTS RGS16 RNF152 RPS6KA4 SLC1A7 SLC27A4 SYDE2 TCEAL3 TGFB3 TM7SF2 TMEM26 TOR4A UBE2C WDFY2 WEE1 ZNF395

Column: 41598_2024_64364_MOESM1_ESM.pdf-70-ENSG00000153976; 41598_2024_64364_MOESM1_ESM.pdf-70-HS3ST3A1
Genes (61): A2M ACYP1 ADAMTSL5 AK5 AKR1C2 ANXA3 ATP6V0E2 BAIAP2 CCR7 CHST2 COL13A1 COMTD1 CRB1 CYP26B1 DOK4 DYNC1I1 ECI1 ENPP4 F13A1 FARP2 FGFRL1 FIG4 FZD5 GPD1L HECW2 HILPDA HRCT1 HS6ST1 ID4 IGF2 KIF11 KLF2 LEP MEAK7 MID1IP1 MRPL41 MYO7B NFYA NHERF2 NHSL3 NLRP10 NOTUM OAF PANX1 PLEKHF1 PLPP4 PTTG1 RNF157 SERPINB4 SLC10A3 SPAG5 SPATA2L TANGO2 TIPE3 TNFSF9 TRIB1 TRNP1 WDR47 WLS XRCC4 ZFHX4

Column: 41598_2024_64364_MOESM1_ESM.pdf-71-ENSG00000168743
Genes (58): ABI3BP ACSS2 AGTR1 ANK2 ANKRD33B ARID5A AVPI1 BRCA2 C11orf87 CAMK2A CCDC57 CCDC9 CD274 CDK1 CEP78 COL4A5 CORO6 CYS1 GALNT15 GFOD1 GFUS GMPR GRK3 HAS1 HMGB2 HRH1 IL17RD JCHAIN KALRN KBTBD6 KCTD7 LOC102724428 LOC728743 MAB21L1 MT1F N4BP2 NHS NIPSNAP3A PCNA PLEKHG4 PLXNA2 POLM SACK1H SERPINB6 SERTAD1 SLC25A12 SPRY2 STOML1 STS TBL1X TMC7 TMEM106A TMEM130 TYMS VIT VWCE ZNF462 ZNF536

Column: 41598_2024_64364_MOESM1_ESM.pdf-71-NPNT
Genes (56): ABI3BP ACSS2 AGTR1 ANK2 ANKRD33B ARID5A AVPI1 BRCA2 C11orf87 CAMK2A CCDC57 CCDC9 CD274 CDK1 CEP78 COL4A5 CORO6 CYS1 GALNT15 GFOD1 GFUS GMPR GRK3 HAS1 HMGB2 HRH1 IL17RD JCHAIN KALRN KBTBD6 KCTD7 MAB21L1 MT1F N4BP2 NHS NIPSNAP3A PCNA PLEKHG4 PLXNA2 POLM SACK1H SERPINB6 SERTAD1 SLC25A12 SPRY2 STOML1 STS TBL1X TMC7 TMEM106A TMEM130 TYMS VIT VWCE ZNF462 ZNF536

Column: 41598_2024_64364_MOESM1_ESM.pdf-72-ENSG00000105499; 41598_2024_64364_MOESM1_ESM.pdf-72-PLA2G4C
Genes (60): ABCA6 ADCK2 AKTIP BNC1 CACNA1G CCL7 CHSY3 DHFR DRC8 EGR2 EIF4E3 ENTPD6 EXD2 FAM110B FAM20A FRMD5 GJA5 HSD3B7 HTR2A INTU ISG15 KAT2B KCNH1 LCLAT1 LURAP1L MARVELD3 MMP27 MRPS24 MYOM3 NEMP2 NPAS1 NTF3 ODAPH PCBD1 PEG10 PIP4K2C PLTP PLXDC1 PRELID3A PRKD1 RAPH1 RBMS3 REEP2 RHOJ SCUBE2 SEC14L2 SLC7A14 SNAI1 SYNM TACC3 TBC1D10A TBC1D12 THSD1 TMEM255B TSPAN18 VNN1 VSIR VSTM2L XIRP1 ZPLD1

Column: 41598_2024_64364_MOESM1_ESM.pdf-73-ENSG00000172766; 41598_2024_64364_MOESM1_ESM.pdf-73-NAA16
Genes (62): ACE AGPAT2 ARHGAP26 BAMBI BCKDHB BEND7 BIRC3 BRSK1 CABLES1 CDCP1 CENPE CHAC1 CHCHD10 CSF2 ECH1 EDNRB ETS2 FAM135A FANCI FBLN7 FICD FUCA1 FZD6 IER5L IL1RN IL32 JAZF1 KCNS3 KCTD4 KIFC1 KRR1 KYNU LCP1 LMNB1 LRP8 LRRK2 MCM8 MMP15 MRNIP NAP1L3 NBEAL2 NCAPG2 NCAPH NIPA1 NOD1 NPHP4 OLFM2 OSR2 RAD51AP1 RBM38 RIMS1 SLC2A11 SORBS2 SPATA17 STAMBPL1 TEK TMEM132B TNIP3 TXNDC16 UBXN2B WNT9A ZNF267

Column: 41598_2024_64364_MOESM1_ESM.pdf-74-ENSG00000272825; 41598_2024_64364_MOESM1_ESM.pdf-74-AL844908_1
Genes (51): ABCA7 ACTG2 ALS2CL BANK1 BCL7A CCNYL1 CDH4 CEP43 CORO7 CPNE7 DENND1B DTL DTNA EDA2R EFNB3 EXOC6 FAM120C GLI2 GRAMD1B GTSE1 HLX HMMR HSD17B7 IFI44L IL15 KIF17 KIF20B NCAPG NUDT18 PALMD PBK PGS1 PLA2G4A PRKCE RFTN2 RNF227 SELENBP1 SNTB1 SOCS2 SPTBN4 SPTBN5 SQOR SSH3 TEAD4 TFEB TNFSF12 TTK WDR76 ZFHX2 ZNF668 ZNF714

Column: 41598_2024_64364_MOESM1_ESM.pdf-75-ENSG00000101255; 41598_2024_64364_MOESM1_ESM.pdf-75-TRIB3
Genes (56): ANK1 ANKRD36 ANO1 APIP BLTP3A BMP6 BUB1B CCDC15 CCDC22 CYB5R4 DLGAP5 FBXO17 FGFR2 FIGNL1 FMNL1 HELB HELLS HOXD9 HSDL2 ITPKB KCNC4 KCNK9 KIF14 LYPD6 MAML3 MAP6 MBTD1 MEOX1 MYH2 MYOZ1 NFIB NPL NTMT1 NUDT14 OAS2 PHETA1 PLEKHA4 PLK1 PMAIP1 PWWP2B RAB7B RASSF9 RMDN2 ROBO2 RRAD RSRC1 SERTAD3 SIK1 TGFB2 THSD4 TIFA TMTC2 TRMT61A USP3 USP49 ZNRF1

Column: 41598_2024_64364_MOESM1_ESM.pdf-76-ENSG00000279159; 41598_2024_64364_MOESM1_ESM.pdf-76-AC003681_1
Genes (55): ADRA2C ANKRD29 ARHGEF37 ATL1 ATP10B CACFD1 CD24 CDC7 CGREF1 DRAXIN EBF3 EFR3B ENOX1 EXPH5 EYA2 FAM167A FBXL15 FCSK FILIP1 GGT5 HPCAL1 IL27RA KCNQ3 KDR KNL1 KRT14 MEX3A MMP10 MYPN NAAA NFATC1 NFE2L3 NKAIN1 NPAS4 NPTXR NT5DC1 ORC6 PAX8 RCSD1 RGS17 RILPL2 ROBO3 SCN9A SLC18B1 SLC43A2 SMOC2 SORCS2 SPP1 STAMBP TCF7 THAP8 TMEFF1 TRIM36 UBE2D4 ZNF789

Column: 41598_2024_64364_MOESM1_ESM.pdf-77-ENSG00000168405; 41598_2024_64364_MOESM1_ESM.pdf-77-CMAHP
Genes (53): ADGRG1 AGA AKAP5 ANGPTL1 APLF ARAP3 ARHGEF5 ASL ASTN2 CACNB1 CDX1 CENPU CHST7 CLEC14A CLSPN CNNM3 COA5 DCXR DSN1 DZIP1L ELFN2 ERG FAXDC2 FBXO6 GPR84 GPX3 HGH1 IL17RE IL20 INAFM2 JAG1 LIMD2 LYPD3 MAD2L1 NAALADL2 NFIL3 NIBAN1 NOVA1 OR1Q1 PATJ PATZ1 PLK4 PREX2 RASGRP2 SASS6 SCHIP1 SECTM1 SH3GL3 TG TINAGL1 TRMT2B USP18 ZNF385D

Column: 41598_2024_64364_MOESM1_ESM.pdf-78-ENSG00000149554; 41598_2024_64364_MOESM1_ESM.pdf-78-CHEK1
Genes (56): ABCA9 AFF3 ARHGEF16 BIRC5 BRCA1 BUB1 CACNA1A CCDC167 CGNL1 CLIC6 CNKSR3 CSF2RB CSGALNACT1 DCHS2 EREG FBXL6 FIBCD1 FOXL1 FUOM FYB1 GCDH GOLGA8M GPR135 H2BC5 HJURP IFIT2 IL11RA IL1A IL33 LUZP2 LY6K MCM5 MFSD2A MID2 NALF1 NDC80 NICOL1 NIPAL4 NKX3-1 NTNG1 P2RX6 PDE11A PIGV PLEKHG3 PRRG1 PTPRR SERPINB9 SEZ6L2 SH3BP1 SHTN1 TIGD2 TMEM117 TPD52L1 ULBP1 ZC3HAV1L ZNF430

Column: 41598_2024_64364_MOESM1_ESM.pdf-79-ENSG00000105889; 41598_2024_64364_MOESM1_ESM.pdf-79-STEAP1B
Genes (52): ATP6V0C CASZ1 CDCA7 CENPA CEP112 CIP2A DBNDD2 DDIT4L DOLPP1 EGLN3 ELOVL3 ESCO2 ESYT3 FAM111B FBXO5 GCNT4 GLDN GNA14 GNG7 GSTO2 HDAC11 HOMER2 ISLR2 JHY LRRC75B MAP7 MECOM MICOS10 MMP12 MMP13 MYBL2 NRK NXT2 OLFM1 ORMDL2 PF4V1 PIGZ PRADC1 PRR11 RELT RGS4 RPGR SALL2 SDF2L1 SLC30A2 SLC6A15 TMEM176B TPGS1 TRIM52 TST ZFP28 ZNF641

Column: 41598_2024_64364_MOESM1_ESM.pdf-80-ENSG00000133135
Genes (49): ABCA10 ACVR1C AKR1B15 ARFGEF3 BCL2 CAMK1 CCDC18 CCN3 CDCA8 CLCA2 CORO2A CST6 CX3CR1 CYP27C1 E2F1 ELFN1 FBXO2 GIMAP8 GRM1 HSPA1B KIF15 KIF4A KLHL30 LRCH2 LSM6 LZTS1 MIF4GD MRPL23 NHSL1 NR3C2 PCOLCE2 PRDM8 RAD54L SAMD12 SGCG SHCBP1 SKA3 SLC9A5 SLX9 SYT12 TAC1 TBC1D10C TDRD6 TK1 TLL2 TNFRSF21 ZDHHC12 ZNF608 ZNF680

Column: 41598_2024_64364_MOESM1_ESM.pdf-80-RNF128
Genes (48): ABCA10 ACVR1C AKR1B15 ARFGEF3 BCL2 CAMK1 CCDC18 CDCA8 CLCA2 CORO2A CST6 CX3CR1 CYP27C1 E2F1 ELFN1 FBXO2 GIMAP8 GRM1 HSPA1B KIF15 KIF4A KLHL30 LRCH2 LSM6 LZTS1 MIF4GD MRPL23 NHSL1 NR3C2 PCOLCE2 PRDM8 RAD54L SAMD12 SGCG SHCBP1 SKA3 SLC9A5 SLX9 SYT12 TAC1 TBC1D10C TDRD6 TK1 TLL2 TNFRSF21 ZDHHC12 ZNF608 ZNF680

Column: 41598_2024_64364_MOESM1_ESM.pdf-81-ENSG00000173376; 41598_2024_64364_MOESM1_ESM.pdf-81-NDNF
Genes (48): ACP5 CA11 CCDC107 CD320 CDC6 CDCA2 CEP15 CEP55 COLGALT2 DEPP1 DMKN EFCAB13 FSD1 GAREM1 GSTM5 HEXD KCNAB2 KCNJ6 KIAA1210 KLF8 MGP MOB3B MORN4 OLFML2A OLR1 OMD OPHN1 OSBPL7 PADI2 PCDH7 PECAM1 POLQ PPIP5K1 RAC3 SCUBE3 SLC16A4 SLC25A27 SLC35E4 SLC45A4 SPIRE2 STEAP3 STRBP SYTL4 TMTC4 TOP6BL VAV3 ZBTB42 ZWINT

Column: 41598_2024_64364_MOESM1_ESM.pdf-82-ENSG00000133119; 41598_2024_64364_MOESM1_ESM.pdf-82-RFC3
Genes (46): ACOT11 AR CARF CCDC77 CDH1 CELSR3 CKS1B CTXN1 DGKE DNASE1L1 DNER DNM3 DTX4 E2F8 EXO1 FAM227A FNTB GUCY1A2 H2BC11 IL20RA IRF7 ITIH3 NAP1L5 NFKBIE OR1J2 ORC1 PHLPP1 PKN3 PLAAT3 RAB11FIP1 RBM47 RHPN2 RIPK4 S100A2 SCIN SELPLG STARD8 SVIP SYPL2 TDRP TMEM216 TMEM39B TRPV3 TSPOAP1 ZNF286A ZNF48

Column: 41598_2024_64364_MOESM1_ESM.pdf-83-ENSG00000168646
Genes (47): ACTBL2 ADRA1D AKAP7 AURKA C10orf143 CABYR CENPK CGAS CPXM1 EYA4 FAM174B FBXL2 FGF10 HLA-F KIF18B KL MPPED2 MTARC1 NUDT8 OARD1 OCIAD2 PAX9 PDZD7 PLCL1 PRIMPOL PSTPIP2 RGS14 S1PR1 SKA1 SLC25A35 SLC25A45 SLC27A3 SMO SNCAIP SNRNP25 SRRM3 STON2 THYN1 TMEM100 TRPM8 UMODL1 XRCC2 ZBTB26 ZGRF1 ZNF667 ZNF860 ZSCAN2

Column: 41598_2024_64364_MOESM1_ESM.pdf-83-AXIN2
Genes (46): ACTBL2 ADRA1D AKAP7 AURKA C10orf143 CABYR CENPK CGAS CPXM1 EYA4 FAM174B FBXL2 FGF10 HLA-F KIF18B KL MPPED2 NUDT8 OARD1 OCIAD2 PAX9 PDZD7 PLCL1 PRIMPOL PSTPIP2 RGS14 S1PR1 SKA1 SLC25A35 SLC25A45 SLC27A3 SMO SNCAIP SNRNP25 SRRM3 STON2 THYN1 TMEM100 TRPM8 UMODL1 XRCC2 ZBTB26 ZGRF1 ZNF667 ZNF860 ZSCAN2

Column: 41598_2024_64364_MOESM1_ESM.pdf-84-ENSG00000205746; 41598_2024_64364_MOESM1_ESM.pdf-84-AC126755_1
Genes (52): APBA2 APOL1 ARHGAP27 ASPA ATG4C CAPN6 CCDC61 CDC45 CELSR2 CENPH CITED4 CLEC12A CRYM DDIAS DHX58 DUSP2 E2F2 FAM117B FAM149A FANCL FSCN2 GRIN2D IFI6 IGSF3 ISOC1 KIAA1671 LAPTM5 MAGED4B MAP3K14 NACAD NIPSNAP3B PALM2AKAP2 PLD6 PLEKHS1 PPP1R13B PSRC1 RAB40B RBPMS2 SCN1B SHC4 SINHCAF SPC25 SUSD2 SYCP2 TCF7L1 TRAF1 TTC32 ZFPM2 ZIC1 ZNF221 ZSCAN12 ZSWIM5

Column: 41598_2024_64364_MOESM1_ESM.pdf-85-ENSG00000128271; 41598_2024_64364_MOESM1_ESM.pdf-85-ADORA2A
Genes (35): BACH2 BCAS1 BORCS6 CCNB2 CDK15 CHRNA9 CPLANE2 DMTN ENPP5 FAM241A GAD1 GRIN2A H2BC18 IKZF1 KCNJ2 KLHL26 MAP2K6 MESP1 MTSS1 NRXN2 NUAK2 OR5B21 PANX2 PAQR8 PCLAF PDGFD PPP1R14C RNF122 RPS6KA5 SCUBE1 SLC29A3 THNSL1 TIAM1 TSPAN15 ZIC4

Column: 41598_2024_64364_MOESM1_ESM.pdf-86-ENSG00000214193
Genes (43): ACOT4 AQP3 ASAH2 CD302 CEP19 CHI3L2 CHRNA1 CLEC12B EPYC FAM180B FRAT1 GET4 GIMAP2 HOXD1 INO80C KCNA7 KCNG1 KLK4 LAMA5 MCM10 PITPNM3 PJVK PNMA8B PROSER2 RMI1 RNASET2 RNF39 ROBO4 SCG2 SLC44A3 ST6GAL1 ST8SIA1 STMN3 STOX2 SYT15B TMEM176A TNNC1 TROAP USH2A VASH2 ZC2HC1C ZNF141 ZNF792

Column: 41598_2024_64364_MOESM1_ESM.pdf-86-SH3D21
Genes (43): ACOT4 AQP3 ASAH2 CD302 CEP19 CHI3L2 CHRNA1 CLEC12B EPYC FAM180B FRAT1 GCNT4 GET4 GIMAP2 HOXD1 INO80C KCNA7 KCNG1 KLK4 LAMA5 MCM10 PITPNM3 PJVK PNMA8B PROSER2 RMI1 RNASET2 RNF39 ROBO4 SCG2 SLC44A3 ST6GAL1 ST8SIA1 STMN3 STOX2 TMEM176A TNNC1 TROAP USH2A VASH2 ZC2HC1C ZNF141 ZNF792

Column: 41598_2024_64364_MOESM1_ESM.pdf-87-ENSG00000167136
Genes (40): ADCY2 ATP6V1G2 CAMKK1 CCDC170 DPY19L2 ELOVL2 FAM161A FAM78B FOLR3 GALNT3 GPR85 HCLS1 HR IL34 KLHL35 KRTAP1-5 LEAP2 MAPK11 MARCHF9 MILR1 MST1 MYH1 NUF2 OSGIN1 PARPBP PDF RAD52 REM2 RHPN1 SAMD5 SAXO1 SEL1L2 SERGEF SHROOM4 SLFNL1 SPC24 STXBP2 TGM1 TMEM51 TYSND1

Column: 41598_2024_64364_MOESM1_ESM.pdf-87-ENDOG
Genes (40): ADCY2 ATP6V1G2 CAMKK1 CCDC170 DPY19L2 ELOVL2 FAM161A FAM78B FOLR3 GALNT3 GPR85 HCLS1 HR IL34 KLHL35 KRTAP1-5 LEAP2 MAPK11 MILR1 MST1 MYH1 NUF2 OSGIN1 PARPBP PDF RAD52 REM2 RHPN1 SAMD5 SAXO1 SEL1L2 SERGEF SHROOM4 SLFNL1 SPATA13 SPC24 STXBP2 TGM1 TMEM51 TYSND1

Column: 41598_2024_64364_MOESM1_ESM.pdf-88-ENSG00000198848
Genes (45): ABCB5 AJAP1 ARHGAP33 AURKB BATF3 BRF2 CACNB4 CALCRL CASS4 CCDC138 CEP128 CHRDL1 CLMB DENND2D DPF3 EGFLAM EGR3 EIF3CL EPHB6 ERBB4 FGF18 FRMPD3 GBGT1 GCKR GOLGA8O ISG20 KBTBD11 KIT LTC4S MIS18A OSBP2 OVCH2 RHOH ROPN1B RUBCNL SGCA SLC9A9 SPAAR SPRED3 THEM6 THEMIS2 TMEM171 TRIM47 TVP23C ZNF184

Column: 41598_2024_64364_MOESM1_ESM.pdf-88-CES1
Genes (46): ABCB5 AJAP1 ARHGAP33 AURKB BATF3 BRF2 CACNB4 CALCRL CASS4 CCDC138 CEP128 CHRDL1 CLMB DENND2D DPF3 EGFLAM EGR3 EIF3CL EPHB6 ERBB4 FGF18 FRMPD3 GBGT1 GCKR GOLGA8O ISG20 KBTBD11 KIT LTC4S MIS18A OSBP2 OVCH2 RHOH ROPN1B RUBCNL SGCA SLC9A9 SPAAR SPRED3 TBCE THEM6 THEMIS2 TMEM171 TRIM47 TVP23C ZNF184

Column: 41598_2024_64364_MOESM1_ESM.pdf-89-ENSG00000111679
Genes (38): ABCB4 ARHGEF18 B3GNT8 CCDC24 CCDC54 CCT6B CDCA3 CDS1 CFD CLGN CRYL1 DBNDD1 DMC1 DYNLT4 FRAT2 GJA3 GSAP GUCY1B1 IL21R INSYN2A ITGB3BP LOC102724560 MANSC1 MAPK8IP1 MPV17L MYEF2 NOXA1 OR1B1 PCBD2 PGBD5 RASSF4 RMI2 S100A3 SLC14A2 SLCO4A1 TMEM169 TSTD1 TUBB3

Column: 41598_2024_64364_MOESM1_ESM.pdf-89-PTPN6
Genes (37): ABCB4 ARHGEF18 B3GNT8 CCDC24 CCDC54 CCT6B CDCA3 CDS1 CFD CLGN CRYL1 DBNDD1 DMC1 DYNLT4 FRAT2 GJA3 GSAP GUCY1B1 IL21R INSYN2A ITGB3BP MANSC1 MAPK8IP1 MPV17L MYEF2 NOXA1 OR1B1 PCBD2 PGBD5 RASSF4 RMI2 S100A3 SLC14A2 SLCO4A1 TMEM169 TSTD1 TUBB3

Column: 41598_2024_64364_MOESM1_ESM.pdf-91-ENSG00000243364
Genes (42): ABHD12B ANKRD53 ANKRD65 ATP6V1G3 B3GALT5 B4GALNT3 C21orf58 CENPM DMRTA1 DYNLT5 ERFL F2RL3 FAM229A FAM237B GAP43 GPHRB H2BC9 H4C8 LENG9 MAOA MED12L MGAT5B NECTIN4 ODAD2 OR1N1 OR3A3 PCSK1 PLCB1 PLCD4 PSMA6 SLC25A19 SMIM38 SPATA25 STRA6 TBC1D8 TEKTIP1 TM4SF1 TRIM7 TRPV1 TTC9 UPB1 ZNF511

Column: 41598_2024_64364_MOESM1_ESM.pdf-91-EFNA4
Genes (40): ABHD12B ANKRD53 ANKRD65 ATP6V1G3 B3GALT5 B4GALNT3 C21orf58 CENPM DMRTA1 DYNLT5 F2RL3 FAM229A FAM237B GAP43 GPHRB H2BC9 H4C8 LENG9 MAOA MED12L MGAT5B NECTIN4 ODAD2 OR1N1 OR3A3 PCSK1 PLCB1 PLCD4 PSMA6 SLC25A19 SPATA25 STRA6 TBC1D8 TEKTIP1 TM4SF1 TRIM7 TRPV1 TTC9 UPB1 ZNF511

Column: 41598_2024_64364_MOESM1_ESM.pdf-92-ENSG00000169247
Genes (35): AARD ADAMTS15 ADORA1 AMACR AP1M2 ARHGEF35 ATP8A1 BCL2L11 CD163L1 CDT1 CHRNB1 CPN2 FAM228B FKBP1C FOXC2 GPR39 KIAA1755 MACROD2 MGST2 OLFML1 PCDHGA2 PCDHGA8 PDE10A PLPPR4 PPP1R36 PURG RALGPS1 SHISA9 STXBP6 TBC1D31 TMEM86A ZNF185 ZNF367 ZNF385B ZNF653

Column: 41598_2024_64364_MOESM1_ESM.pdf-92-SH3TC2
Genes (36): AARD ADAMTS15 ADORA1 AMACR AP1M2 ARHGEF35 ATP8A1 BCL2L11 CD163L1 CDT1 CHRNB1 CPN2 DHFR FAM228B FKBP1C FOXC2 GPR39 KIAA1755 MACROD2 MGST2 OLFML1 PCDHGA2 PCDHGA8 PDE10A PLPPR4 PPP1R36 PURG RALGPS1 SHISA9 STXBP6 TBC1D31 TMEM86A ZNF185 ZNF367 ZNF385B ZNF653

Column: 41598_2024_64364_MOESM1_ESM.pdf-93-ENSG00000091262
Genes (43): ABLIM2 ARG2 ASF1B BEND5 BMP7 BORA C1QTNF7 CAMK1G CDC25A CFTR CHADL CIMAP3 DLL4 EID2B EPPK1 GPRC5A HES6 HEY1 HOXB9 KCNN4 LCTL LRRC61 MARVELD2 MGARP NR4A2 NRXN3 PCDHGA5 PIANP PIMREG PKMYT1 POC1A PRRT1 SDSL SLC37A1 SNAI3 SNTG2 SP9 STPG3 SYN3 TACR1 TNFRSF8 TOX2 USP2

Column: 41598_2024_64364_MOESM1_ESM.pdf-93-ABCC6
Genes (44): ABLIM2 ARG2 ASF1B BEND5 BMP7 BORA C1QTNF7 CAMK1G CDC25A CFTR CHADL CIMAP3 DLL4 EID2B EPPK1 GPRC5A HES6 HEY1 HOXB9 KCNN4 LCTL LRRC61 MARVELD2 MGARP NR4A2 NRXN3 PCDHGA5 PIANP PIMREG PKMYT1 POC1A PRRT1 SDSL SLC37A1 SNAI3 SNTG2 SOD2 SP9 STPG3 SYN3 TACR1 TNFRSF8 TOX2 USP2

Column: 41598_2024_64364_MOESM1_ESM.pdf-94-ENSG00000215493; 41598_2024_64364_MOESM1_ESM.pdf-94-AC007731_2
Genes (34): ADAMTS16 ALG10 ASPHD2 ASPNAT C4orf36 CDC25C CUBN CYFIP2 DCST2 FAAP24 FBXW10 GALNT12 GINS2 GLYCTK HFM1 IL15RA ITPRIPL1 KIF5A MAP2 MPP7 MX1 PEX5L PLA2G5 PSG9 RADX RAPGEF5 RETREG1 RTN4R SERPINA5 SLC19A3 SLC2A8 STEAP4 TNK1 ZNF888

Column: 41598_2024_64364_MOESM1_ESM.pdf-95-ENSG00000278989; 41598_2024_64364_MOESM1_ESM.pdf-95-AP001148_1
Genes (11): CBS CCDC150 CHST13 EBLN2 FAM133A LGI4 LTK NUDT4B PGA5 TAS1R1 TMEM229B
